Paper: PMC8806538
Gene lists read by software from the paper's tables and supplementary files (Rummagene). Names were converted to human gene symbols, whatever the organism studied; row order is not kept.

Column: KBIE_12_1975981.nxml--Hub_genes
Caption: downregulated hub genes in the key module were identified and have been indicated in **Table 1**  Hub genes were screened in a salmon module. Hub genes were defined as having a module membership over 0.8 and a gene significance over 0.4TCP1KPNA6TPM3LOC644063PSMC1LOC643668CDC42SE2LOC644774LOC100129086
Genes (5): PSMC1, TPM3, KPNA6, CDC42SE2, TCP1
